Paper: PMC8748689 (part 8 of 9)
Gene lists read by software from the paper's tables and supplementary files (Rummagene). Names were converted to human gene symbols, whatever the organism studied; row order is not kept.

Column: 41467_2021_27651_MOESM5_ESM.xlsx-Supplementary_Data_2-Unnamed_60
Caption: correlation of their expression level with the ESTIMATE immune infiltration score (absolute correlation ≥ 0.**2**)  Supplementary Data 2
Genes (1317): E2F4, BANF1, RPL30, RPS7, NUDT5, FH, USP10, HLA-DQB1, PRB4, CD80, CDK5RAP3, EPAS1, ACTN1, GJA1, CENPE, ISLR, VDAC1, HDAC1, BET1L, PXN, NUP153, RPS21, INHBC, HLA-A, TMEM216, SP1, YWHAH, DTNBP1, TCTN1, HFE, PREB, PSMD7, PCBP1, VMA21, SYS1, COG8, SLC1A5, CSNK2B, ITK, HEATR1, MYO10, GANAB, HSPA1A, SCARA3, HLA-E, EIF2AK2, HLA-C, GRK2, IPO5, VEGFA, GLRX5, HERC2, RABGAP1, SCCPDH, LAT, TAF6, HLA-DOA, PEDS1-UBE2V1, LCP1, CCL19, IKZF1, ERBB2, GNAI1, SMURF1, TCF3, IDO1, DYNC2H1, SAR1A, EZH2, RAB8A, ETFA, SH3GLB2, TSC22D1, SFPQ, FLT3, CYC1, MSN, HELLS, RAB1A, SPI1, FBXO5, EWSR1, EPHB4, CCNB1, DUSP3, TNPO1, SVIL, RPS10, RPL28, CD1A, ATP5PO, RAD51, RFXANK, ATP1A1, FARSA, ACTG1, NEDD4, MS4A1, ACACA, H3C4, CCNA1, BRIP1, MAPK13, RPS26, SELENON, ERLIN2, RPS6KA1, PPIA, PDIA3, NUP93, CLIC1, PSMB8, DNM2, KDR, NCKAP1L, NMD3, IL22RA1, PYGL, TMEM171, TGFBR1, EPS8, SPP1, RPL22, AKT1, POLR2E, BAIAP2, NEDD4L, H4C9, RRM1, NSD2, LNX1, THOC5, CD247, STX5, POLR2J, TUBA1B, H4C1, PLS3, DAD1, COG7, ATP6V1A, AHSA1, PRRG4, SSR1, RPS19, TNFRSF1B, RFX5, EIF3A, RNASEH2A, FOLR1, VIPR1, GTF2B, RPS15A, RFX1, ATXN1, CEACAM21, UHRF1, SPTB, FAM241B, PCGF2, SUMO1, TUBB6, CCND2, PSMA5, MPG, PPA1, RFC2, NUTF2, XRCC5, NANOG, LIFR, TUBA4A, SCARB2, VAV1, HLA-DQB2, KIF2A, ALDH3A2, SEC13, CD59, GAPDH, SP3, RASA1, CDC25A, FLNC, SKP1, PDIA4, EGR1, LSM7, RPL14, TRAPPC6A, BUB1B, NUP85, SIT1, RPL3, GCC2, STAG1, PTK2, MICA, PSMA2, PGLS, RAB30, DTL, CD28, ARHGEF1, ETF1, ZDHHC17, MTOR, KDM1A, NOP56, NUDC, PTPN11, RPL31, OTUB1, PWP2, AP2A2, CUL3, GABARAP, TFAM, WDR4, UFM1, CPAP, UBE2I, NRAS, SYNJ1, RELA, FLNA, APEX1, UBE2V1, CIP2A, KPNA2, CASP8, HNRNPAB, OAT, PAK1, FGFR3, COMTD1, PTEN, ERAP1, CDC20, AURKB, P4HB, SEC24C, ATAD3A, FTSJ1, PSMD14, MYO1C, TFAP2C, ATG2A, VSIG2, KIF2C, SEC11A, RAB36, PGRMC1, TNFSF13B, NFKB2, ARHGAP25, DCTPP1, TAPBP, VAMP4, DYNC1LI2, PACC1, RPL35, AP1S3, GOLIM4, ATF7IP, RPL18A, ELOC, CSNK1E, NDE1, CLASP1, MAD1L1, CLIP1, DYNLL2, XRN2, HMOX1, APBB1IP, IRF5, RNGTT, DSN1, IKBKG, ERBB3, DOK2, DDB1, CREB3, SIAE, RPL36, DCTN3, SNCA, ADARB1, SNRPD1, HLA-DQA2, ETS1, PLEK, FYB1, SOCS1, RPS23, ADAP2, TYROBP, VAPA, LYL1, TLR2, CDK2, PSMC1, CNTROB, DYNLL1, RFC5, FATE1, RPL12, SAMD9L, NAP1L1, HLA-DPA1, RPLP2, LNPEP, TRIP11, IFNAR2, APP, PFN1, SERBP1, CD74, LPAR6, FAM3C, USO1, KPNA6, STX6, CD4, RPL19, PRL, RCN2, MYL6, NCAPH2, POU2F2, UBE2G2, TUFM, ARL13B, RPS15, EEF1D, EEF1G, CD244, RB1CC1, CAPN1, XRCC6, SEH1L, PRKCE, CD8B, CCNA2, PLCG1, PRKAA2, TRIM21, CAPRIN1, GFPT1, NLRP1, NASP, PTK2B, CD3E, TIMM13, UACA, IFNGR2, FIRRM, CARD11, PSAT1, DYNC2LI1, ECT2, IL1R1, MAPK8, NCK2, ARPC3, TMCO6, ATP5F1B, CD1C, NCSTN, PFKP, HLA-DRA, RAP1A, AP2B1, BYSL, CTSC, SPN, TMED2, POLR2D, RPL32, NUP133, CUL1, FHL1, TREX1, UTP20, POLR2F, RPLP1, GABARAPL1, RNPS1, SGTA, PCLAF, NF1, IKBKE, PECAM1, IRAK1, TEC, CDC25C, EXOC1, IL9R, SURF4, CSF2RB, RPL27A, HLA-DOB, TRAT1, HNRNPD, RPS12, CD33, TNFRSF10D, RPS18, PSMC2, HSP90AB1, STAT2, STAT3, NPHP1, CYFIP1, UBA52, ATP1A3, KCNA6, CALM3, HOXB8, TRIP6, TRERF1, TAF5, TUBA1A, LAGE3, FLNB, PDPK1, SMARCA4, CDC6, OAS1, PSMD5, CHST8, FAM91A1, RNF170, ARRB1, SNRPA1, PPARA, RPL37, CCNB2, IL4, ITM2B, USF1, SOCS2, PSMC4, IL7R, WDFY3, ANK3, FUS, SEC24D, INTS2, MCC, ITGB1, UBD, POMT2, ESR2, GSTK1, TRAPPC2L, EEF2, LZTS2, XPO4, PDIA2, TCTN3, RPA2, EDA, BUB3, VCL, RAC1, SIVA1, SEC24B, WDR45, RPL4, KATNB1, H4C5, EIF4B, CCNE2, PRPF19, GTF3C3, GRIN1, POLR2I, POLR3K, VCAM1, RHPN2, ACVR1, SOX4, H4C13, ANKRD28, LMNB1, SIRT7, AMFR, NEK9, COPS6, TRIM28, CLTC, PSMD9, HSPA4L, PTGS2, DDA1, TFG, GHR, FEN1, PSMA6, RAN, RPTOR, NUP98, RPN2, KLRK1, LDHA, GAB1, UNK, PEX19, CBLB, PLXNA1, SMAD3, FBL, AHCYL1, GOSR1, MET, TRIP13, NUP155, IARS2, MAPK1, NUP62, ENO2, PRMT1, IGHMBP2, IRS2, VTI1A, PRKCQ, CD2, AP1M2, GRB2, POM121, KNTC1, RAB41, ACTR1A, SEC31A, CYFIP2, PINX1, STMN1, RANGAP1, EIF3H, KEAP1, EIF1AX, PREP, RPS6, TMED7, PIK3R2, EED, PIP4K2B, ISG15, XRCC3, ELMO1, ARFGEF2, RPGRIP1L, USF2, CALM2, SRP68, RAB5IF, RUVBL2, ITGA4, RRM2, PSMD6, BIN3, LSM1, H4C6, STAM2, CDCA8, AP2A1, TRAPPC9, CRKL, FAU, TPM1, RPL35A, NUF2, STXBP4, PIP5K1A, CALD1, PGD, PSMD4, ATP5F1C, UXS1, CREBBP, DYNC1H1, CD81, PIAS2, POLR2G, ELMO2, CDC73, MCM5, HMGCS1, RPS11, PSMC3, PSMB4, TMEFF1, CCT2, CCND1, PIK3C3, GTF3C2, NME2, TUBGCP2, RPS6KB2, IDH3B, CHD4, MDM4, HLA-DMA, CACYBP, VARS1, STING1, SAAL1, PLCB3, RPS13, HNRNPA1, ETS2, MAD2L2, SNAP29, PA2G4, UBE3A, IL2RA, VPS35, BIRC5, PRKDC, PRPF40B, RBM14, PRKCD, COPG2, VDR, EIF2AK3, USP7, SCFD1, CLPP, CD3G, ANAPC5, ATP2C1, ESD, TKT, PIM1, RPS16, EIF3C, NCBP2, GRAP2, ARHGDIA, VAV2, SEC23A, IFNGR1, CD1B, TNFRSF14, HIVEP2, SPINT2, NXF1, NUDT21, SLC2A4, LARS1, SPACA1, SEC61A1, ARPC5, PDCD1, RAB14, ATP12A, TMED9, B2M, FOXO3, RBM8A, RPL18, HLA-DRB1, TEK, OSMR, EIF2B2, RPL23, FBXW11, FBXO25, LAIR1, KHDRBS1, HPRT1, RPL15, NEDD8, PFN2, SEMA4F, ABL1, GCNT2, FYN, RPS3, PI4KA, HSPA9, CENPA, COG2, WBP1, TUBA1C, RPL6, TFAP2A, GRPEL1, COPB1, EXO1, ITFG1, IMMT, TERF1, RAB21, BTK, AURKA, SEC23IP, FOXM1, WAS, SLAMF1, H2AX, H4C2, VIM, RAB6A, DOCK1, AP1S2, DDX55, DDX18, CD5, SEC16B, DLAT, OAF, EEF1B2, HLA-DRB5, IL12RB1, RPL23A, GSK3B, DYNLRB1, YY1, GATA3, TTC28, CSNK1D, PDCD1LG2, RDX, MAD2L1, ATE1, TP53BP1, PFDN5, RPS25, CDK5, DYNC1I2, SQSTM1, PTPN22, VAV3, PSMB7, IRF4, GBP1, NDUFA9, SPTBN2, ACTR3, CD44, CDK9, PRKCA, GHDC, TP53RK, PDHB, ANXA11, TXNDC15, POLR1D, NIPSNAP2, STX16, CNTNAP3, DHCR24, FOXK2, MKLN1, MAX, PSMD13, ATG10, SLC25A5, TGFA, PLCB2, WDR11, CISD2, FLOT2, UPF1, CDC50A, UBA1, RPL7A, HEATR6, TRAF2, GAB2, RPSA, WRAP53, HARS1, SMAD4, PIP5K1C, WDR18, SPTBN1, IFI16, TMED10, PRKN, FBXO22, COG6, KITLG, YWHAB, MTHFD1, TRAF1, RAB10, MYH9, ARPC1B, SEC63, RPL37A, NUP50, FAF2, CTSS, MAGOH, NDUFS1, RPA3, HECW2, POMGNT1, ZNF146, VPS54, TLR3, MLST8, RAB1B, XPO7, DHX35, DCTN4, POLR1G, COPE, PATZ1, PTCH1, IFIT2, ENO1, ADRB2, RPS29, CORO1C, NTN1, RUNX3, BIN2, NEK4, MINPP1, PDCD5, C11orf58, HNRNPC, POLL, RPS17, EIF3I, GTSE1, GNAI2, SET, TPM3, H4C8, SNRPA, RNF2, BRF2, ACAT1, PSMB2, MAZ, ST3GAL4, NFATC2, JAK3, SSR4, IRF7, ATG4C, NPEPPS, CSNK1A1, PRKAB2, FANCI, INTS4, USP22, DHX30, YES1, CALU, CDK4, CSNK2A2, IRF3, CAND1, ITGA6, TP73, GTF2I, ATP5MG, EIF4A2, PRPF4, NUP210, DPM2, CHERP, IGF2BP1, HSD17B12, MDM2, CCDC8, PPP2CA, TCTN2, NOTCH1, APC, FGD2, PNP, TMEM51, ARPC2, ULK2, ASMTL, MAP3K1, BRCA1, CRK, MOV10, IL10, CD3D, SPTBN5, IPO7, PAICS, SLC39A3, LGALS3BP, MME, TNF, CD160, PIK3C2A, HBA2, CCT7, HLA-B, FBXO6, ATF4, PRPF40A, MYCN, S100A11, LMAN1, PPIB, ESR1, PLCG2, ITCH, EXOSC4, KBTBD7, SHC1, GOLGA4, TUBB, LRPPRC, PSMB3, PPP1CA, RPS9, ARPC4, CTNND1, TPR, ATP1B1, INPP5D, SNRPB2, HLA-DPB1, FLT1, TTC13, RPS8, EIF2S3, PSMC5, XPOT, CSNK2A1, PSMA1, DCUN1D1, GLT8D2, EFNB2, STAT4, LILRB2, PPP2CB, RAB7A, CIITA, CCR2, APPBP2, AXL, TRAPPC2, TMEM223, CCT5, IL6ST, HSPA5, EIF5A, RHOA, STAU1, BARD1, EIF3F, MYB, DOK1, PTPRCAP, NUP214, CD38, EGFR, SORT1, RBX1, TBX21, PIN1, NFKB1, TARDBP, SF3B2, BTNL8, BMI1, EP300, PSMB6, INTS7, PSMD8, PARP2, CXCR4, TAGLN2, DCTN2, SAE1, HNRNPUL1, ARRB2, INSR, U2AF2, ACTN4, SRC, ATIC, EIF3B, H4C11, TAF6L, PIK3CG, IRF1, ABCF1, PHF11, COG3, PSMB1, PHKG2, ANXA6, EIF4G1, DAG1, ASXL1, EIF3D, STIM1, HIF1A, STUB1, CSK, RPS2, KARS1, CFL1, SCAP, ATAD2, SH3KBP1, AIFM1, STK4, GOLGB1, HBA1, HSPH1, CDK1, YAP1, RIF1, PIP4K2C, EEF1A1, TP53, CA14, TREM2, PRKACA, HSPE1, MAGEA1, CHEK1, ATP1B3, RANBP2, ITPRIPL1, IL12A, POLR2H, DNAJC16, PTPRK, DAPP1, KIF18A, MCOLN3, TRAPPC5, ARPC1A, SATB1, H4C4, CD1D, GFI1, CCT3, GORASP1, BATF, RCC1, SPTA1, JUP, HSP90B1, CD8A, RUVBL1, EPB41, RPL11, PHB2, SEC61B, ANK1, RGP1, ZNRD2, IDH3A, CANX, PON2, GOLGA2, CTLA4, RPL13, SDHA, EPOR, NCKAP1, AP1M1, TMEM115, PSPC1, HNRNPU, RPL24, KLRC2, TOMM40, PIK3CA, IGF1R, CDC37, BAG3, BSG, HDAC3, MTNR1A, ARL1, CD86, NUP43, SLC7A3, TRAPPC4, CYCS, RAB2A, RPL10, KCNA3, RARA, ARFRP1, HCRT, H3-5, WIPF1, SRP14, DDX21, HSD17B10, RPL13A, CD79A, CTSF, KDELR1, RPS5, RPL29, ACTB, MAP3K7, COL7A1, PDIA6, HLA-DQA1, RPS4X, PLK1, XPO6, UTP15, CD79B, CUL7, TXN, EDEM1, SHMT2, ATR, PVRIG, RAB6B, WASL, GOLGA5, RPS3A, BTRC, LARP1, UBE2D2, SKAP1, FN1, CLN3, SOX2, PRKAR2A, RPL27, HNRNPM, TMEM17, PCNA, PDK1, POLR2A, REL, WIPF2, HTR3C, NME1-NME2, MCTS1, LPAR1, CFTR, KIF14, IL2RB, TMEM160, BCAR1, BAG2, TUBB2A, LGALS3, CD68, C1QBP, TRA2B, AP2S1, PPP4C, STK24, SEC16A, ACAT2, IRF8, PSMA7, CD9, LCP2, CSDE1, CTTN, EPS8L2, EXOC7, COG1, WASF2, IPO9, F8, TIRAP, UBB, TLR9, H4C3, FKBP2, CTNNB1, AASDHPPT, DDX1, TMF1, MRPS17, PRKACB, ANKRD17, NUP37, MCM3, TMEM63B, HSPA8, COG5, ATP6V1B2, CUX1, MYC, PAK2, RBBP7, IL2RG, POLR1B, LIMA1, OCRL, MCM6, MED20, SEC24A, EIF4A1, RTN3, RPS20, RPS24, DEDD, GRK5, PFKL, PIP4K2A, TGOLN2, RORC, KLHL8, PTPRC, GTF2E2, MDH2, APEH, DOLK, TOMM22, MATR3, ITGA8, NAALADL2, LYPD3, CCR7, HOMER2, NUBP2, IL3RA, COPS3, RASSF5, DDT, RPL38, ATP5PB, TXNDC17, RPS27A, NR2F2, AKT2, HNRNPA2B1, POLD1, LCK, MCM2, GMPPB, PTPN6, HLA-F, CNIH2, IFNG, RFC4, MRPS12, H2AZ2, PSMB9, SDF4, SOS1, DRG1, IFITM1, DDX11, MCM7, ATF2, VDAC3, H1-2, RPLP0, TNPO2, YBX1, ARFGEF1, NCAPG, CUL5, SMURF2, RANBP1, TFE3, TMEM33, TRAPPC1, PLCB1, PPP3CA, TRAPPC3, ZAP70, TAP1, TLE1, GALT, CLTCL1, E2F1, ATP6V1C1, SLC39A4, SGSM3, OBSL1, MRPL44, LGR4, NARS1, GATA2, APOE, COPB2, GOSR2, SKA1, FGR, SBDS, TPT1, RPL26, KLHDC10, COPA, DDX19B, PSMA4, FKBP3, SIAH1, TAP2, IKBKB, ILF2, RPL5, BUB1, LGALS9, PSMA3, MCFD2, RFWD3, PRKAG2, SMARCE1, HUWE1, CLU, TM2D3, CHUK

Column: 41467_2021_27651_MOESM5_ESM.xlsx-Supplementary_Data_2-Unnamed_62
Caption: correlation of their expression level with the ESTIMATE immune infiltration score (absolute correlation ≥ 0.**2**)  Supplementary Data 2
Genes (628): CD4, TSN, FCGR2C, TFAM, FBXO6, SYNCRIP, CD1B, LGALS3, DARS2, DAPP1, CD1C, KLRK1, TRA2B, FOXP3, SUPT16H, IFIT2, LARP1, TMEM51, PFN1, CTSD, VDAC2, GTF3C3, KBTBD7, NFKB2, ELAVL1, CD59, CSNK2A1, CUL5, U2AF2, ATP1A3, ELMO1, MAP3K5, STUB1, MTOR, CCL19, COPA, EPS8L3, BUB1B, A2M, CAND1, NUP160, FCGR1A, BMI1, HLA-A, TUBB6, PTPRC, FOXL1, RANBP9, THY1, TCTN2, ATF2, POLR1B, LRRK2, IFI16, RNF213, HLA-DRB1, CD74, GRK2, IGSF8, DUSP3, ZAP70, DAG1, ARPC4, KCNA3, CTSZ, MAP1LC3B, SLAMF1, JAK2, NUP133, BATF, TRAT1, TMED10, NUTF2, HCK, CS, STAT2, CEP250, CSF3R, DHX35, CTNNB1, WDR45, MSH6, SEC63, LILRA1, VPS52, ACACA, CD93, CD244, OLA1, GRAP2, PRDM1, SEC23IP, IL10, PSMB9, PGRMC1, MSH2, HMGCS1, RPL13, IPO5, FGR, PRKDC, PTPN6, TAP2, CD86, ETS1, DCUN1D1, TOP1, GOLIM4, STX6, AHCTF1, LGALS9, TMEM160, ATP12A, CD44, LCK, IFNGR1, TNFRSF14, MAX, EP300, IKBKG, ARPC3, BCAR1, OAT, CD1D, IPO9, IL2RG, CDK2, CD79A, FGD2, SH3GL2, NUP153, KLRC1, YWHAQ, TLR2, SPTB, PDS5A, ADAP2, HNRNPK, CHD4, NUP107, DYNLL2, CIITA, PRMT5, MYO5A, ATF7IP, PDCD1, RFC3, CA14, CAPRIN1, NONO, CTSC, HNRNPH1, TNPO3, HLA-DOB, HLA-DPB1, ANK3, NUP155, KIR2DS4, HNRNPA2B1, SSR4, PLCB2, BIN2, XRCC5, KDM1A, FCGR3A, IFIT3, RAD21, SAMD9L, NEK4, RFC4, POLR2B, OXSR1, KLRD1, LCP2, RANBP2, FBXO5, EPRS1, HLA-G, ARHGDIA, RPL35, CD160, LMNA, BTK, SMAD2, CHERP, ITGA4, CD8B, LYL1, TPR, SOCS1, PREP, IFNG, LRPPRC, LGALS1, PAG1, CYB5B, ADRB2, HLA-DQA2, HLA-DMA, DHX15, KLRC4, LARS1, IFNAR1, GMPS, TNPO1, PCBP2, B2M, PSMA8, PTPRCAP, ARRB2, FCGR2A, DCAF13, GRB2, HSD3B7, NF1, CARD11, HNF1A, MAPK8, USHBP1, CREB1, PCGF2, OCRL, SMARCC1, APC, PEX19, KPNA5, VDR, DCTN4, DEK, RPLP2, DYNC1I2, HLA-DOA, TYROBP, INTS4, TREM2, SOD2, IDO1, RAD18, PARP2, EIF2AK3, POU2F2, CKAP5, PECAM1, TNFRSF1B, GOLGA4, KIR2DL1, SIRT1, VCAM1, ITK, CTNND1, ARHGEF4, MCC, PHF11, LPAR6, MYO10, DOK2, SERBP1, CAD, GANAB, EIF4A2, TNPO2, MCM2, HLA-F, PFN2, BRIP1, CFLAR, SEMA4F, PAN2, ILF2, MPG, NSD2, UBA2, RAC1, TRAF1, GABARAP, AHCY, FASLG, HNRNPR, ATF4, NDUFS1, CDK9, POM121, GRK5, UBC, F5, PML, PRKCE, NEDD4L, AXL, INTS2, CYP1A1, STXBP4, LMNB1, PACC1, GTF3C2, CAV1, DDX6, HLA-C, APOE, SMC3, UPF1, POLR2A, LCP1, LNX1, PIK3CA, SPI1, AP2A2, TRIM21, LRRC40, FIRRM, MSN, VAV1, ERLIN2, PIP5K1A, TRAPPC2L, DYNLRB1, XPO1, CD3G, TFDP1, PDGFRB, SYVN1, TBX21, FKBP2, ANXA2, TNRC6B, WDFY3, CEBPA, ARPC1B, WDHD1, PTK2B, CD3D, IL9R, MRE11, ARPC2, COG5, CREB3, LAT, CRY1, RBL1, GNAI2, AASDHPPT, NIPSNAP2, NCK2, PSMC5, CD79B, FYB1, KIR3DL1, YY1, FASN, ISG15, TBP, IKBKE, CDC73, RUNX3, ALDH9A1, SMC1A, SP3, NFKBIA, IRF5, GFI1, CTTN, GRIN2B, SIGLEC5, IFITM1, RPL7, ATAD2, UBB, CCR1, TNFRSF1A, PAICS, RCN2, PFAS, STAT1, INPP5D, SKAP1, CLASP1, PAXIP1, HLA-DRB5, LILRB1, NUP54, DKC1, PARP14, IL12RB1, IL2RB, IRF4, PDK1, GSK3B, HTR6, UBD, SQSTM1, RRM1, CCND2, IFITM3, ILK, UCHL5, ATP6V1B2, CEACAM21, VPS54, CCR2, CD68, KLHDC10, SOX4, HLA-DQB1, EIF3A, CTSS, NUCLEOLIN, HEATR6, TMEFF1, CSF2RB, PATZ1, TXN, WIPF1, CLIC1, BARD1, CD274, SIT1, SNRNP200, CD247, HDAC2, NOS2, APEX1, TRAPPC5, E2F4, PSME4, HLA-B, TAP1, SIN3A, CD8A, COPG2, CUL3, HELLS, CCR5, DDX1, MS4A1, SPTBN2, YWHAH, XRN2, GSTK1, FOXO3, CSF1, GBP1, PSMA4, TOP2B, CD63, MAP3K7, CTLA4, TP53BP1, HLA-DQB2, SLC1A5, IL2RA, ARHGAP25, DLAT, CEP152, ARHGEF1, USP14, HEATR1, MED20, JAK3, CDC5L, CD2, DDX19B, PIK3R2, PLEK, VHL, ARRB1, LAIR1, RABGAP1, ILF3, MATR3, TRRAP, SUZ12, BRCA2, PVRIG, IL3RA, NLRP1, MNDA, CSDE1, HUWE1, ATP2C1, ANKRD17, KRAS, HFE, IFNGR2, STX5, MMS19, PDCD1LG2, RNF2, RPA1, SMARCA4, PTPN22, PTPRJ, LILRB2, RGP1, BATF2, CD3E, TERF1, STAG1, SSRP1, PHLDA3, HMOX1, NR3C1, ZNF146, WAS, PSMB6, IL4R, EIF3C, ACTB, HSPB1, HLA-DMB, TRAF2, IRF7, PXN, COPS5, ANKRD28, NCKAP1, MCM4, FAU, ISLR, ZNF207, RASSF5, AGTRAP, DPM2, SPP1, DHX9, HNRNPU, HNRNPUL1, CXCL10, G3BP1, SPN, CUL4B, ARFRP1, BTNL8, LILRA3, HLA-DQA1, SEC61B, ATE1, APP, WIPF2, HLA-DRA, OAS1, LYN, POLR1G, YES1, LYPD6, COPZ2, PIK3CG, CBR1, PLAUR, HCRT, RAF1, KLRC2, IKZF1, IRF3, RPGRIP1L, STAT4, RB1CC1, SF3B1, DDB1, PRKAR2A, PTK2, TRIP11, CD33, GTF2I, RIF1, CCNE2, TAPBP, NTRK1, PIAS2, VIPR1, SERPINA1, PRPF40A, KIR2DL3, IRF1, PLCG1, PRKAA2, PRKAB2, XPOT, CD1A, RBBP4, PABPC1, FUS, CHEK1, TREX1, FLT3, NCSTN, KLHL8, CD5, NCKAP1L, DDX21, SFPQ, APBB1IP, NUP205, CD28, NPHP4, DNAJC16, MYO1C, NUP43, H2AZ2, HLA-E, GATA3, CHRNA9, IL7R, DYNC1I1, WDR11, CD80, STAT5A, IFNAR2, OFD1, P2RY12, PSMB8, TNF, IRF8, CCR7, CPSF6, SMC2, STMN1, RNF139, ATP6V1E1, CD38, HLA-DPA1, PRKCQ, EDA, SP100, MCOLN3, TNFSF13B, TRAPPC1, NFATC1, RASA1

Column: 41467_2021_27651_MOESM5_ESM.xlsx-Supplementary_Data_2-Unnamed_64
Caption: correlation of their expression level with the ESTIMATE immune infiltration score (absolute correlation ≥ 0.**2**)  Supplementary Data 2
Genes (693): ETS1, PTK2B, RAB6B, PTEN, CD1C, IL10, EP300, TMEFF1, APC, CREBBP, SGK1, RNGTT, CDC73, PFN2, BLNK, CNNM1, TNF, E2F4, IRF9, CENPA, SERPINA1, JAK2, NUF2, RORC, EIF4A2, CD244, TYROBP, USHBP1, EPS15, MAP3K5, DNAJC1, FCGR1A, RBM28, PDK1, CALM1, FUS, ACTB, LPAR6, AP1M2, NSDHL, NSD2, POU5F1, STAT5A, GFI1, GSK3B, NFKB1, ITPRIPL1, HLA-A, CTSD, WDR1, PLAUR, PTPN22, NDE1, CFL1, SIRT1, IRF5, STAT4, IFNB1, ELMO1, GNAI2, GAPDH, PRPF40A, STING1, PRDM1, SSR4, SMAD3, TNPO1, RARA, IPO13, BECN1, OBSL1, TUBB2A, KPNA4, GOT1, RNPS1, SEC23IP, PLCG2, SF3B1, GORASP1, SYK, ZNRD2, BAG3, FANCI, NCKAP1, POLR2L, PTPRJ, XPO1, SFPQ, EPHB4, RXRB, DDX6, HBA2, MYH9, CLN3, EXOC5, ARV1, CLASP1, FLNA, FGD2, ILF3, PAN2, LGALS1, SUPT16H, KIF2C, PPP5C, TKT, POLR2C, CFLAR, DDX18, IFIT1, TNFRSF14, SPTA1, TAGLN2, STRAP, NCBP2, CRY1, PLCB3, CLIC4, ARPC5, SLC2A4, CHERP, RHPN2, NUP43, SOS1, NLRP1, HNRNPR, CD274, RABGAP1, TLR2, TLR3, CSF2RB, RAB5C, EDEM1, ZC3HAV1, PGLS, ARPC2, HSPH1, PRKCD, COG2, CNBP, NCKAP1L, CRKL, TRIM21, CCR1, CD3E, TRAT1, VAV1, PNP, POMC, PTPRC, NUP133, HSD3B7, MAPRE1, BIN2, STAT1, ARHGEF4, CD5, CSNK2A2, CD86, CAV1, CLIC1, HLA-DPB1, SREBF1, NUDT5, KATNB1, TRAF2, PSMB9, HCK, LRFN3, KBTBD7, CD1D, IL4R, TYK2, STMN1, HDAC4, IL9R, IQGAP1, CD247, RPS6KA1, HLA-DQA2, CUL7, TBCE, RAD21, SPN, SMC3, HDAC6, CKAP5, CD28, LCP1, YKT6, PYGL, RAP1A, CSNK2A1, PECAM1, NRBF2, ACAT1, CEACAM21, ARRB1, CD3G, IL2RG, IRF4, IGF2BP1, HLA-DQA1, ATP6V1E1, CARD11, CD1A, FBXO22, LAIR1, MR1, USP22, AHCYL1, YY1, COG3, ALDOA, KHDRBS1, SOD2, ULK2, CD2, XRCC5, RAB8A, STRN4, TOP1, ENO2, KCNA6, PRKAB2, CSF3R, LRRC40, YWHAG, PTPN6, NAA15, CUL3, CSTB, KCNA3, CTSS, APBB1IP, LGMN, IPO5, CHST8, KIR2DL3, COMTD1, UTP20, IL22RA1, CTLA4, PSMB6, CD79A, FCGR2C, TRA2B, SF3B3, DOCK1, PARP14, UBC, EPS8L2, GHDC, AHCTF1, IFNAR1, MSH6, INTS2, LGALS9, TRAPPC5, NUP93, HLA-DMA, IL3RA, BATF, KLRC2, IFIT2, CSF1, MINPP1, CD3D, HSP90AA1, ANXA1, TBX21, AIMP1, GTF3C3, MSH2, A2M, IKBKG, SIAH1, HERPUD1, BTNL8, SOX6, NFKB2, CD93, CD8A, RAC1, NRAS, PRKCA, HLA-F, DDX55, MOV10, UBD, RASSF5, SPI1, TBP, BTRC, STAT5B, SIT1, IRF1, TLN1, SMURF1, DTNBP1, ITK, SRD5A3, PGRMC1, CD82, IPO9, AP1G1, H4C16, USP7, HLA-DRB5, PLCB2, KLRC1, LILRA3, CAD, ARPC3, SLC7A3, HLA-DOB, PPA1, CXCL10, SEC16B, WIPF1, PDCD1LG2, TRIP6, CD80, TSN, PAXIP1, RBBP4, HLA-DRA, SP3, POLR2D, HTR6, ETS2, CD63, TRAF1, NME2, PTPN11, COPE, IFITM3, MAPK13, ATP5PO, GCNT2, PSMB8, PML, DTL, PLXNA1, SP100, ZAP70, MAX, CD59, HFE, LILRA1, PIP4K2B, CIP2A, TCF3, HLA-DMB, HLA-G, ARF1, PSMD9, SPINT2, TPP2, RBM14, TCP1, STAT2, ZDHHC17, CHUK, FGR, CTSC, EXO1, COG7, EIF3A, CPAP, SNRNP200, MAZ, ATE1, PLCG1, XPO7, FOXK2, CCL19, PACC1, FOXP3, CD68, PIK3R1, ANXA11, TMED9, MNDA, CD4, SDF4, SEMA4F, CLU, FASLG, IFNG, LCK, JAK3, NT5E, HNRNPU, RPGRIP1L, CEP250, SCCPDH, IKBKE, IKZF1, RIGI, HDAC2, UBA2, MCTS1, INSR, B2M, ABL1, MYO5A, EPAS1, SUCLG2, UGGT1, RHOA, TXN, OAS1, HMOX1, RFX5, GFPT1, CD81, USP10, IFI6, STAT3, IL7R, INPP5D, VWF, LILRB2, TAF5, BATF2, HLA-B, DAPP1, SH3GL2, CTTN, CD74, IFNAR2, PDCD11, PSMA8, CD33, HEATR1, COG8, NFKBIA, HNRNPK, PPP1CC, MYC, IL2RA, BCAP31, SFN, LGALS3, SPTB, BUB1B, IRF2, GSTK1, ILK, TNFRSF1A, INTS7, TERF2, IFITM1, USF1, UNK, ELMO2, TNFSF13B, VDR, CASP8, PRL, IL12RB1, LYL1, HSP90AB1, MS4A1, SLAMF1, BCL10, LRPPRC, PTPRK, SIAE, VCAM1, PRKAA2, CD44, EPS8L1, TMEM51, TNFRSF1B, IRF8, IFNA10, CTSZ, APEH, PSMA1, KITLG, CREB1, FLT3, DOK1, HLA-E, CD160, DARS1, FYB1, STXBP4, MYCN, RNF2, ERAP1, TARDBP, HSPD1, DHX35, CCR7, HLA-DPA1, PICALM, STAT6, YWHAH, KLHDC10, ATF7IP, CIITA, KPNA1, IL2, SIN3A, LZTS2, SPP1, ITM2B, PHF11, CBL, GBP1, SIGLEC5, KAT2B, TNFRSF10D, TUBA1C, FCGR3A, DUSP3, APOE, HMGCS1, PLEK, HLA-C, GOLGA2, SPTBN4, TAP2, CD38, KIF14, ARRB2, GTF3C2, ARHGAP25, ARHGEF1, PLK1, INHBC, HLA-DQB2, LGALS3BP, TEK, IFI16, CD1B, FOLR1, CALD1, WNK1, LCP2, CCR2, CENPE, ATF2, IRF7, RPA3, POM121, NUDT21, ADAP2, POLR1B, CD55, WAS, CNIH2, RNF213, HBA1, JUNB, MDM4, AP2A2, IRF2BP1, SOCS3, UBA5, ANXA2, ERP29, PRRG4, SEC61B, PDCD1, GABARAP, AGTRAP, SMC1A, PCBP1, AXL, SAE1, MED20, GMPPB, DHX9, KLRK1, HNRNPD, TREM2, COG4, GRAP2, DAD1, RNF170, AREG, GTSE1, ITGB1, FKBP2, SRPRB, ESR1, PCGF2, NDRG1, MYL6, FABP5, RAE1, ARPC4, CAMKK2, BCL6, FAM241B, SRC, IFNGR1, UBQLN1, SOCS1, PVRIG, FBXO6, KPNA5, HLA-DQB1, TTC13, DDX19A, CYFIP1, ABI1, RFXAP, NOLC1, PTPRCAP, BTK, CFTR, LILRB1, PFN1, IARS2, CA14, TRRAP, DDX1, LAT, LYN, MLH1, MSN, PSMA6, PSMC6, TAP1, MAP3K7, HLA-DOA, FAS, SQSTM1, PDPK1, STX5, TNPO2, TEC, S100A11, ARPC1B, SCARB2, AP1B1, ISG15, IL1R1, HEATR6, AOC3, UBL4A, TECR, IDO1, LRRK2, GLUL, RCN2, HNRNPA3, KDR, ATP1B4, UHRF1, PAK2, PDIA3, ARF6, DOK2, AASDHPPT, SAMD9L, PFKL, NEDD4L, MYO1C, KLRD1, CCR5, TREX1, STIM1, PDGFRB, STK4, HLA-DRB1, ERLIN2, ACTR3, IFIT3, SKAP1, PIP5K1A, XPO4, IFNGR2, KIR3DL1, FOS, FCGR2A, TAPBP, CD8B, RPGRIP1, CD79B, PIK3CG, FBXO5, ASXL1, PPP2CB, CBR1, P2RY12, PIP4K2A, IL2RB

Column: 41467_2021_27651_MOESM5_ESM.xlsx-Supplementary_Data_2-Unnamed_66
Caption: correlation of their expression level with the ESTIMATE immune infiltration score (absolute correlation ≥ 0.**2**)  Supplementary Data 2
Genes (908): PPARG, SORT1, RPS25, LCP1, RPL5, CDC25A, RPL8, LAIR1, HSD3B7, APEH, HLA-DQA2, CDK5RAP3, ATP1B3, SF3B3, CHEK1, PHF11, MR1, GATA3, EIF3D, CDK4, CLN3, NEK4, MCM2, RPL10A, RFX5, PVRIG, WDR48, SH3GLB2, PABPC1, AKT2, LAT, TLR9, HLA-G, FBL, HOMER2, ACTR3, APP, ISLR, EFNB1, F5, PFN2, PNKD, MAD1L1, SIRT7, IFNGR1, AIFM1, PIK3R3, GJA1, SEC31A, VCL, DOK2, FABP5, IL7R, PHB2, AGTRAP, PRKAG1, PEBP1, LCK, SAR1B, RPS12, PPP5C, SPTBN1, CCT4, PTK2B, NTN1, IFITM3, CEP135, HLA-C, UFSP2, TNF, IFI6, NDUFA9, CTNNB1, SDHA, HIP1R, HLA-DQB1, RFWD3, RFC3, RNPS1, IQGAP1, PTK2, INPP5D, DYNLL2, GMPS, BTRC, H4C14, PLXNA1, COPG2, IL22RA1, IL3RA, PSMA1, HERPUD1, PCNA, CD28, CSF1, NR2F2, SPI1, RHPN2, MSH6, BIN2, IPO13, S100A11, CCT6A, SEC24D, PLCB3, KLRC1, EED, CTSS, CKMT1A, TMEM51, CD2, HNRNPUL1, IRF2, NUP153, FCGR1A, SSRP1, PTCH1, RPS27A, DOK1, RPL37, SLC25A3, RANBP1, GFPT1, IL1R1, TUBA1A, RPL30, TNFRSF1B, GRAP2, SCCPDH, MAPK13, PSMB6, GFI1, GOT1, GFPT2, IPO5, EXOSC4, NTRK1, KIR2DL1, STK4, DYNLL1, AP2A2, PSMB2, MAX, DNAJC16, RPS10, IFIT2, PDGFRB, GH2, CPSF6, EEF2, RPS16, LRRK2, MYO10, SHC1, ATP2C1, SEC11A, STAT3, CD79A, PSMC1, SRD5A3, POLR2A, WDR4, CD244, MTOR, HLA-DQA1, PSMD6, RPL15, UBB, SDF4, PSMA5, IL12A, IL2RA, CASP8, BTNL8, ERAP1, EGF, STAM, SOD2, HLA-DRA, MED20, POMC, TRAPPC10, HNRNPD, RPL36, FAM91A1, PGD, VCAM1, HNRNPU, PSMD11, PPP1CC, PIK3CG, PHKG2, RPL18, EPS15, NME1-NME2, ARPC1B, SH3GLB1, PPP1CA, BTK, JUP, NASP, IL2RG, PRMT1, LGALS3BP, GBP1, TRIM21, RORC, H3C4, RAB30, IFNB1, MYC, KARS1, SOD1, RAB6B, HNRNPM, CUX1, SNRNP200, BATF, HSPA1B, PRDM1, CD8B, DKC1, GABARAPL2, CARD11, KCNJ8, KATNB1, ITGA4, NFKB2, IRS2, ANXA1, NR1I2, PLCG2, HDAC1, VAV2, HFE, POLR3K, IL9R, SIGLEC5, GMPPB, PYGL, RBPJ, EEF1A1, PAG1, EPAS1, SNRPA, RPS23, CD9, VWF, EIF3G, LILRB1, RDX, HLA-DMB, DYNC2H1, PRLR, RUNX1, TSC22D1, HMOX1, PSMD9, CD5, IRS4, IL4R, OAF, GSK3B, SMURF1, RAB2A, RPL6, HSPA5, POLD1, PSMA4, TOMM22, CHERP, GABRE, PTPRJ, IRF9, FBXO6, IRAK1, ITM2B, PSMB3, TCTN2, TRA2B, TNPO2, PTPN1, CD74, ERP29, VIM, STAM2, CDK5, CCND2, NCK2, B4GALT3, DSN1, VAV1, CCR5, SP100, LGALS1, DIABLO, LGR4, MTNR1A, PSMC2, PLEK, PDCD6IP, LILRA3, HLA-DPA1, FN1, RPSA, GOSR2, NLE1, IGHMBP2, RPL27A, WAS, TKT, TUBB, PDPK1, JAK2, PTGS2, PIM1, COPS5, LPAR1, TFAP2A, CLTA, ITK, FBXO25, FLNB, THY1, PAFAH1B1, LCP2, OBSL1, RPL3, DPAGT1, HLA-DOA, RPS6, LZTS2, TLR3, HLA-DPB1, CXCR4, RAP1A, PWP2, CTSC, PSMD12, RPL38, IFI16, CD33, LIMA1, DCTN3, TRERF1, AOC3, STAT6, VDAC2, CD3G, APBB1IP, RNF213, RPL36A, IFNGR2, RNF139, MDM2, PFKP, LTA4H, TNFRSF1A, ALDH9A1, ELMO1, PSMD7, ACTB, NMD3, EIF3L, KCNA3, PTGER3, RAB5IF, ATP1B1, SEC22B, NPHP1, ACTG1, SRF, NDE1, HDAC3, HNRNPA1, CCR1, KIR3DL1, SQSTM1, FGR, RXRB, OLA1, TUBB3, CD79B, ADSS2, HLA-E, TMEM17, IL10, VPS53, PPP4C, NSMAF, CXCL10, JAK3, GNAI1, HNF1A, RPS3A, GNB1, IRF1, CLIC4, SEC24A, DERL1, CD93, DYNC1I1, NCKIPSD, RPL32, SCAP, TAPBP, MAPK1, CISD2, FYB1, PAICS, HDAC6, TRAF1, EFNB2, STIM1, EIF3A, EIF4A2, FGD2, VCP, IL4, PDIA3, PTPRCAP, HDAC2, IL2, SLAMF1, RPL29, ILF3, RPS7, PCBP2, RPS6KA1, GLUL, NONO, VHL, IRF3, ARF6, LYN, EIF1B, SYK, CDK2, MYCN, TNFRSF14, DNAJA1, ST3GAL4, PDCD1, RPS24, POLR1G, UBA52, POM121, CD3E, USF1, USHBP1, CCT3, FAF2, DDX11, SNCA, GHR, PTP4A3, CD1A, PDIA4, RPL7A, AP1M1, POLR2K, CYC1, SLC39A11, CDC42, ARF1, GLT8D2, DCTPP1, ACVR1, TYROBP, GSTK1, RPL37A, POLL, LGMN, CASP3, TRAT1, ATP6V1H, PSMB1, POLR1D, REL, LMAN1, UNK, ATP6V1C1, RPS15A, PFN1, MRPL44, PRKACA, BCL10, IFNG, B2M, GLRA2, PSMA3, HLA-DRB1, LILRB2, CD1C, LYL1, MLH1, SPN, ATP5MG, CEBPA, ANK1, SVIL, HLA-DOB, RPL22, NFKBIA, PLAUR, PSMC3, RFC4, SAMD9L, SUMO2, FOXP3, SPACA1, NFATC2, PPIB, ESD, PTPN22, EIF3H, MRPL40, RPL10, IMPDH2, EIF4A1, STAT1, IFNAR2, ESR1, CAPZA1, TPR, STAT4, CBR1, PSMB8, DCTN6, GRB2, CORO1C, RPA1, MYB, RPLP2, SIT1, KCNMA1, PNP, UTP15, PSME4, CIITA, H4C8, PRKCA, LGALS3, ATP6V1E1, CCR7, RPL23, STAU1, PTPRC, CD68, CD44, GTF2F1, CALU, HSPA4L, ATP1A3, RPS2, SMARCC1, RPS13, IRS1, TNFSF13B, HSPD1, NSF, DAD1, CD4, CEACAM21, TREM2, PAN2, TRIM27, TAGLN2, SOCS2, KLRK1, CD1B, FOXO3, FOXK2, SELENON, SLC2A4, IFIT3, ARFGEF1, EXO1, RARA, ITGA6, CTLA4, THOC5, HNRNPF, CSNK2A2, SIRT5, IFITM1, TGFA, SCFD1, THADA, RAB7A, CD274, PDCD6, TLR2, RAF1, CSNK1D, PINX1, HLA-A, FLT1, DAG1, IDO1, CNIH3, CD160, P2RY12, CRKL, RPL35A, HLA-B, ATP5F1C, ERBB3, RPS19, CYP1A1, KEAP1, TOP2B, MBP, PDCD1LG2, HLA-DRB5, CD1D, SHMT2, IFIT1, GTF2B, RIGI, HERC2, RPL12, PFDN5, CKMT1B, CAV1, IGF2BP3, MCM7, KDR, RPL21, RPL23A, POU5F1, ACAT1, IRF8, ITFG1, MAD2L1, IKBKE, CD80, PDHB, RPL4, RRM2, RAB1A, FASLG, BCAR3, PTPN6, CSTB, ACAT2, SPP1, NCKAP1L, SOCS1, FKBP2, BAG2, NT5E, RPL18A, COPA, USP19, POLR2H, SGK1, RPL14, UBA1, KCTD12, CD38, RPL13A, RBX1, RPS5, BLNK, LGALS9, HCK, HECW2, CSNK2B, CD3D, GRK5, TAP1, USP10, SPTB, RPL11, ARRB2, ARCN1, PIP4K2B, SIAH1, PRRG4, OCRL, KLRC2, BATF2, PREB, INHBC, ADAP2, SPTA1, TRIM28, LRRC59, IKZF1, SLC1A5, COL14A1, PACC1, POU2F2, MAGOH, STING1, MOV10, EIF3F, SREBF2, RPL31, RPLP0, BTF3, CSF3R, MNDA, PSMB9, ANK2, PRKDC, EIF2AK2, RPS29, APEX1, TP73, LILRA1, DAPP1, RPL27, IRF7, CCDC8, UBD, ARPC2, SYVN1, PRKCD, GOT2, RUNX3, INPPL1, RUVBL1, EIF2S3, EIF4B, FLT3, MS4A1, HSP90AB1, P4HB, RPS11, RAB10, FTSJ1, TFE3, GATA2, PATZ1, TPT1, CALM1, TMEM171, DCAF13, FAS, KIR2DL3, ASMTL, SAR1A, CFLAR, DARS1, UACA, IFNAR1, SPINT2, KPNA6, HLA-DQB2, AHCY, TXNDC17, PTGES3, ATXN1, CCL19, CTSF, IGBP1, RPL26, NME2, RPS9, HLA-F, OSMR, GOLGA2, KLRD1, SFN, RBBP7, RPS3, TNIK, RPL13, SERPINA1, PSMD14, CNTROB, RASSF5, PSMC4, SURF4, MAPK8IP2, NAP1L1, KIR2DS4, FH, TP53RK, RPS21, SOCS3, CNBP, FAM3C, AP1S3, CALR, RPS4X, MSN, PSMA7, OAS1, RFC5, CYFIP2, IPO9, NUP85, PECAM1, FATE1, NUCLEOLIN, ATF4, ACTA1, PRKAB1, MYL6, FCGR2A, TRAPPC6A, TFG, RPS15, PIK3C2A, PA2G4, VDR, TUBA4A, STMN1, POLR1B, ISG15, DPM2, PSMA6, INSR, TRIP6, RPLP1, UBQLN1, AHCYL1, STAT2, NLRP1, CDH2, KHDRBS1, SLC25A1, ARHGAP25, FAU, NUDT21, UBC, ANXA2, RPL28, IL12RB1, CS, TCTN1, TBX21, IL2RB, TBCE, SEC63, TECPR1, PSMD8, IPO4, PPP2CB, RPL7, CD86, GALT, KLRC4, TMED9, SH3KBP1, GSTM3, RNF2, SFXN1, ELOC, RPS17, DCTN2, CDKN1A, RPL17, RPS14, RPL35, HADHA, FCGR3A, CNNM1, AXL, NPM1, TAP2, PARP14, RER1, TUBA3D, MCC, TPM3, HLA-DMA, SATB1, NCBP2, CREB3, DDX51, CSF2RB, EIF3M, KIT, GRK2, PSMC5, HINT1, SKAP1, CD247, CCR2, TRIP13, PLCB2, RPS18, TEK, JUNB, EEF1G, STX6, TAF5, DHX30, EIF4G1, CD8A, RPL24, TPP2, GLRX5, RAB8A, FOXL1, UGGT1, IRF5, RPN2, ATIC, RPS8, PGRMC1, RPL19, BYSL, PWP1

Column: 41467_2021_27651_MOESM12_ESM.xlsx-Fig_2a-Fig_2a
Genes (81): CHIC2, ZFYVE27, TSC1, NCSTN, OTUB1, CEBPG, UBQLN1, GPAA1, ZC3HAV1, PTPN1, UBE2N, RBCK1, TEAD1, TOX4, PIGU, TRIM28, RBM26, YWHAZ, TRAF3, PSENEN, SP140, CHP1, TBK1, TRAF6, ABL1, TAP2, RIPK1, PTPN2, CD47, SOCS1, SEPHS1, STK35, PRMT7, BIRC2, PPP1R15A, TAB2, SMG1, CCNL2, DOLK, XRN1, GNG12, IRF1, TAPBP, ERAP1, SETDB1, TNIP1, CR1L, KDM5A, AP2M1, PCIF1, ATG12, ARF1, SMG7, ATRX, PICALM, NCKAP1, ACIN1, ATF4, ATRN, ZEB2, SLC30A1, TAB1, RNF19B, PLXNA1, RER1, ADAR, PI4KB, ADRM1, MAEA, SCRIB, OTULIN, CDC7, STUB1, TAP1, XPO6, RPAP2, PRKACB, CALR, PDIA3, ADNP, RNF31

Column: 41467_2021_27651_MOESM12_ESM.xlsx-Fig_2a-Bechmark_genes_to_validate_the_MHC-I_network_association_prediction_in_Supplementary_Dataset_1_using_ROC_curve
Genes (289): PITX2, NPRL3, ZC3H18, GOSR1, MARCKSL1, FHOD3, IKBKB, ATG3, XRCC4, VGLL4, WDR26, TM2D1, AK2, RSF1, ANKRD6, CHRAC1, CCDC137, SOX11, DPF2, MPRIP, NPRL2, NF1, STAT1, PAOX, STRN4, IFNAR1, UBE2J2, FGF12, NANS, OTUD5, CBX4, CFLAR, KIRREL1, PCP4, RSPH1, RFX6, PRDX1, BPNT1, FADD, TGIF1, DUSP6, TAP1, NRBF2, RAF1, LEMD2, PIK3CA, NEURL3, CACHD1, ARHGAP11A, CNOT11, INTS10, CBLL1, CWF19L1, PPP4R2, USP24, EIF2AK4, KRIT1, CCS, SEC23B, CD44, CDK2, USP18, ANKRD11, TBC1D10B, PIP5K1C, C3AR1, SPNS1, LTA4H, DNAJA2, PSME1, BOLL, PCIF1, DDI2, CFHR2, NADK, SEC22A, IPO13, VPS4B, CYB5R2, DERL2, ACTR3, VPS16, SLC2A1, IFNGR1, PMEL, CMIP, XRCC5, RRAGA, NLN, SERPINB9, MYLIP, SENP1, HAGH, CRLF3, OTULIN, MEMO1, BBX, OPRK1, KEAP1, LRP10, DSPP, RELA, MAN2A1, TEN1, CHMP5, NF2, CRKL, LAMTOR1, SOD2, PTPN11, PIGU, PSME2, MEIOC, KMT2C, STUB1, UBA6, TK2, GPX4, LRRN3, MATR3, DDX42, TAP2, TGIF2, TIAL1, PSMB8, SWI5, EDEM2, DBP, UBE2R2, ARID4A, RASA2, HSPA13, PAX3, PDE7A, GNE, TMEM41B, NUDT11, NAMPT, GIGYF2, PVR, EIF2AK3, UBE2A, FAM234B, GML, TACC3, UBE2H, CD36, ARID1A, COP1, BPTF, SOX4, TREX1, UBE2J1, SRRD, TCEA1, SPEN, XRCC1, XPNPEP1, AR, HIPK2, CRYGC, PADI4, ITGAV, CREB1, YPEL5, ASXL2, STAT3, ANKRD24, DTX3L, FUS, TMEM165, TSC2, CDKN2C, HSD17B4, CD274, CIC, NSDHL, PBRM1, HES7, HDAC5, LARP4, XRCC2, LSM12, BECN1, ARL14EPL, TM2D3, RAB25, B2M, ERAP1, JAK2, MED13, SNAPIN, CREB3L2, IMPG1, GOSR2, CDKN1A, RNF38, GTF2I, LZTR1, CDC73, GABPB1, TXNDC15, ILK, RGP1, FIS1, NLRC5, PUS7L, UBE2K, ATG16L1, FOXB1, KRTAP1-5, PTPN2, PAK2, JMJD6, EPC1, IFNGR2, SLC12A2, UBE2G2, ERI1, FURIN, MBNL2, YWHAZ, RGMB, USP22, GALNT15, TTC33, TRIP13, PHF12, ZFAND6, KASH5, RAB13, ICE1, AUP1, IQSEC1, KDM1A, TBL1X, FAXC, SPRR2E, PRKCQ, GALE, SPRED1, TCOF1, RFXAP, ARF6, BATF2, SEL1L, MTCH1, BRD7, CNOT8, TIPARP, ATG5, TBK1, FITM2, STRADA, IKBKG, SYVN1, NCKAP1, GABRB3, EPG5, MAEA, RFXANK, BIRC2, TUBB2B, ARHGAP21, GSS, USP19, ELMO2, KIF3A, JAK1, CARM1, INTS13, IRF1, XYLB, CDK5, FBRS, ALKBH8, SPOP, MEN1, PSTPIP2, MBNL1, TK1, IFNAR2, TTLL5, RNF31, NFIX, EDEM3, CDK12, PCGF6, ARID2
